Paper: PMC4536664
Source: Rummagene, which extracts columns of genes from supplementary tables. Genes are given as human symbols even where the study used another organism, and not in the table's order.

Column: 12936_2015_835_MOESM1_ESM.xlsx-Malaria-Malaria
Genes (12): CCL2 IL17A CSF2 IL13 IL2 IL6 IL7 IL5 IL4 TNF IL10 CCL4

Column: 12936_2015_835_MOESM1_ESM.xlsx-Malaria-Unnamed_1
Genes (11): IL7 IL5 IL10 IL13 CCL2 CSF2 IL2 CSF3 IL17A IL6 IL4

Column: 12936_2015_835_MOESM1_ESM.xlsx-Coinfection-Coinfection
Genes (10): IL4 TNF IL6 IL10 IL2 CCL2 IL13 CCL4 IL5 IL7

Column: 12936_2015_835_MOESM1_ESM.xlsx-Coinfection-Unnamed_1
Genes (10): IL13 IL5 IL10 CCL4 CSF3 IL4 IL6 IL2 CCL2 IL7

Column: 12936_2015_835_MOESM1_ESM.xlsx-Dengue-Dengue
Genes (7): IL5 CCL4 IL13 IL2 IL6 IL10 CCL2

Column: 12936_2015_835_MOESM1_ESM.xlsx-Dengue-Unnamed_1
Genes (6): CCL2 CSF3 IL5 IL2 IL6 CSF2

Column: 12936_2015_835_MOESM2_ESM.xlsx-Malaria-Variable_2
Genes (5): IL2 IL6 IL17A IL4 IL7

Column: 12936_2015_835_MOESM2_ESM.xlsx-Coinfection-Variable_2
Genes (5): PNLIP IL13 CCL2 IL5 IL7

Column: 12936_2015_835_MOESM2_ESM.xlsx-Dengue-Variable_2
Genes (5): CSF2 GPT CCL4 TNF CSF3

Column: 12936_2015_835_MOESM2_ESM.xlsx-Parasitemia-malaria-Variable_2
Genes (7): CCL2 TNF IL4 IL10 CSF3 CCL4 IL6
